Source: Rummagene, which extracts columns of genes from supplementary tables. Genes are given as human symbols even where the study used another organism, and not in the table's order.

Genes (972): AAK1, ABCA1, ABCF1, ABI2, ACIN1, ACOT9, ACTB, ACTL6A, ADAR, ADGRL1, ADNP, AFG3L2, AHCTF1, AHI1, AHNAK, AIMP1, AKAP17A, AKAP8, AKAP8L, ALYREF, AMOTL1, ANXA2, AP3B1, AP3D1, ARB2A, ARG1, ARGLU1, ARHGAP36, ARHGEF2, ARID2, ARL1, ARL6IP4, ASH2L, ASPH, ASPRV1, ATG2B, ATP2A2, ATP5F1C, ATP5MK, ATXN1, ATXN2, ATXN2L, AXIN2, AZGP1, BAG2, BANP, BAZ1A, BAZ1B, BBX, BCAS2, BCKDHB, BCL9, BCLAF1, BCOR, BCORL1, BIRC6, BLMH, BLTP3B, BMS1, BPTF, BRCA1, BRD7, BRIX1, BTBD10, BUD13, BUD31, BYSL, C14orf93, C17orf75, C1QBP, C2CD3, C3, C7, CALU, CANX, CAPRIN1, CASC3, CASP14, CAT, CBLB, CBX3, CBX8, CCAR1, CCAR2, CCDC12, CCDC137, CCDC138, CCDC14, CCDC59, CCDC77, CCDC9, CCNT1, CCP110, CDC40, CDC42BPA, CDC5L, CDC73, CDH18, CDK12, CDSN, CEBPZ, CENPV, CEP131, CEP170, CEP290, CEP97, CFL1, CHAF1A, CHAMP1, CHCHD3, CHD4, CHD8, CHERP, CHTOP, CKAP4, CLINT1, CLTC, COPA, COPB1, COPB2, COPG1, CPSF4, CRIP2, CSE1L, CSNK2B, CSTA, CSTF3, CTR9, CTSG, CUL1, CWC22, DAB2, DARS1, DAXX, DBH, DBT, DCAF7, DCD, DCP1A, DCP2, DDB1, DDX1, DDX17, DDX18, DDX20, DDX21, DDX23, DDX24, DDX27, DDX3X, DDX41, DDX5, DDX50, DDX52, DDX56, DDX6, DDX60L, DEDD, DENND4C, DHX15, DHX30, DHX36, DHX40, DHX8, DHX9, DIDO1, DKC1, DLAT, DLST, DNAJA1, DNAJA2, DNAJC9, DNMT1, DOCK6, DOCK7, DPM1, DPY30, DPYSL2, DSC1, DSG1, DSP, DYNC1H1, DYNLL1, DYNLL2, DYRK1A, E2F6, EBNA1BP2, ECH1, ECPAS, EDC3, EDC4, EEF2, EFTUD2, EGFR, EHMT1, EHMT2, EIF3A, EIF3B, EIF3D, EIF3G, EIF3I, EIF3K, EIF4A1, EIF4A3, EIF4E, EIF4ENIF1, EIF4G1, EIF4G2, EIF4G3, ELAVL1, ELOB, ELOC, ELOVL1, EMD, EPB41L5, EPRS1, ERBIN, ERLIN1, ERLIN2, EWSR1, EXOSC10, EXOSC9, FABP5, FAM120A, FAM120C, FAM168A, FAM204A, FAT4, FAU, FBL, FBXO38, FHOD3, FILIP1L, FLG, FLG2, FLII, FLNA, FMR1, FRYL, FTSJ3, FUBP3, FUNDC1, FUS, FXR1, FXR2, FYTTD1, G3BP2, GAPDH, GAR1, GAS7, GATA2, GATA3, GATAD2B, GCN1, GEMIN2, GEMIN4, GEMIN5, GEMIN6, GEMIN8, GFPT1, GHRH, GIT1, GIT2, GLCCI1, GLYR1, GMPPA, GNL2, GNL3, GOLGA2, GPATCH4, GPX1, GTF2I, GTF3C1, GTF3C4, GTF3C5, GTPBP4, H1-0, H1-10, H1-2, H1-3, H1-4, H1-5, H2AC1, H4C16, HAUS2, HDAC1, HDAC2, HEATR1, HECTD1, HELZ, HERC2, HERC5, HNRNPA0, HNRNPA2B1, HNRNPA3, HNRNPC, HNRNPD, HNRNPDL, HNRNPF, HNRNPH1, HNRNPH2, HNRNPK, HNRNPL, HNRNPLL, HNRNPM, HNRNPR, HNRNPU, HNRNPUL1, HOMER1, HP1BP3, HRNR, HSP90AA1, HSP90AB1, HSPA5, HSPA8, HSPA9, HSPB1, HSPD1, HSPE1, HSPH1, HUWE1, IARS1, IGF2BP3, ILF2, ILF3, ILK, IMMT, INA, INTS1, INTS10, INTS11, INTS12, INTS14, INTS15, INTS2, INTS4, INTS6, INTS8, IPO5, IQCB1, IQGAP1, ISOC2, ITCH, JUP, KARS1, KAT14, KAT2A, KAT2B, KCTD1, KCTD20, KDM1A, KDM2B, KHDRBS1, KIDINS220, KIF13B, KIF15, KIF21A, KIF27, KIF2A, KMT2A, KMT2E, KPNA1, KPNA2, KPNA4, KPNB1, KPRP, KRR1, KRT1, KRT10, KRT14, KRT16, KRT17, KRT23, KRT36, KRT4, KRT5, KRT6A, KRT6B, KRT77, KRT85, KRT9, KRTAP3-1, L3MBTL2, LARP1, LARP4, LARP4B, LARP7, LARS1, LAS1L, LCOR, LDB1, LEO1, LIG1, LLPH, LMNA, LMNB1, LMNB2, LORICRIN, LPXN, LRCH1, LRCH2, LRCH3, LRRC59, LRRFIP1, LSM14A, LSM14B, LUC7L, LUC7L2, LUC7L3, LYAR, LZTS1, MACROH2A1, MACROH2A2, MAGEA10, MAGED1, MAGED2, MAGED4B, MAGOHB, MAP1B, MAP3K20, MAP7D1, MARS1, MATR3, MBD3, MBIP, MCM10, MDC1, MED1, MED10, MED12, MED13, MED13L, MED14, MED15, MED16, MED17, MED19, MED20, MED21, MED23, MED24, MED26, MED27, MED28, MED31, MED4, MED7, MED8, MED9, MFAP1, MFF, MGA, MIB1, MKI67, MLLT11, MORC2, MOV10, MPDZ, MPHOSPH10, MRPL44, MRPS22, MRPS27, MRPS31, MSH6, MSI1, MSI2, MSL3, MTA2, MTDH, MTMR3, MTREX, MYBBP1A, MYEF2, MYH10, MYH9, MYO1B, N4BP2, NACC2, NAF1, NAP1L1, NAT10, NCAPD3, NCBP1, NCBP3, NCKAP1, NCOA6, NDC1, NEMP1, NES, NFIA, NFIB, NFIC, NFKBIE, NGDN, NIFK, NIN, NKRF, NOC2L, NOC3L, NOL7, NONO, NOP10, NOP16, NOP2, NOP56, NOP58, NPM1, NRBP1, NSRP1, NUCLEOLIN, NUDT21, NUFIP2, NUMA1, NUP107, NUP133, NUP153, NUP155, NUP188, NUP205, NUP210, NUP214, NUP35, NUP50, NUP54, NUP58, NUP62, NUP85, NUP88, NUP93, NUP98, NXF1, NYNRIN, OFD1, OSBPL11, OSBPL8, OSBPL9, PABPC1, PABPC4, PAF1, PAICS, PAK1IP1, PALS1, PARP1, PAXBP1, PBRM1, PBXIP1, PCBP1, PCF11, PCGF1, PCGF6, PCM1, PCMT1, PCMTD2, PDCD10, PDCD11, PDE3A, PDHX, PDLIM5, PDS5B, PEG10, PEG3, PES1, PFKP, PGAM5, PHACTR4, PHB2, PHF3, PHF6, PIBF1, PIP, PJA1, PJA2, PKM, PLEC, PLEKHA5, PNN, POGZ, POLDIP3, POLR2A, POLR2B, POLR2H, POLR2L, POM121C, POP1, PPFIBP1, PPIG, PPIL4, PPM1G, PPP2R1A, PRDM4, PRDX1, PRDX2, PRKDC, PRKRA, PRMT1, PROX1, PRP4K, PRPF19, PRPF3, PRPF40A, PRPF6, PRPF8, PRR12, PRRC1, PRRC2A, PRRC2B, PRRC2C, PRSS1, PRSS12, PTBP1, PTBP2, PTCD3, PTK2, PTPN14, PUM1, PUM2, PUM3, PURB, QARS1, QKI, QSER1, RAB11FIP1, RAB13, RAD21, RAE1, RALY, RAN, RANBP2, RANGAP1, RARS1, RBM14, RBM17, RBM22, RBM25, RBM26, RBM28, RBM39, RBMS1, RBMS3, RBMX, RBMX2, RBMXL1, RCC2, RCN2, RECQL, REL, RFC1, RFC2, RFC4, RFWD3, RIF1, RING1, RNF169, RNF214, RNPS1, RPL10, RPL10A, RPL11, RPL12, RPL13, RPL13A, RPL14, RPL15, RPL18, RPL18A, RPL19, RPL21, RPL23, RPL23A, RPL24, RPL26, RPL27, RPL27A, RPL28, RPL29, RPL3, RPL30, RPL31, RPL32, RPL34, RPL35, RPL35A, RPL36, RPL37A, RPL38, RPL4, RPL5, RPL6, RPL7, RPL7A, RPL7L1, RPL8, RPLP0, RPLP1, RPLP2, RPN1, RPN2, RPS11, RPS12, RPS13, RPS14, RPS15, RPS15A, RPS16, RPS18, RPS19, RPS2, RPS20, RPS23, RPS24, RPS25, RPS26, RPS27A, RPS27L, RPS28, RPS29, RPS3, RPS3A, RPS4X, RPS5, RPS6, RPS7, RPS8, RPS9, RRBP1, RRP1, RRP12, RRP1B, RRS1, RSL1D1, RTCB, RTL1, RTRAF, RUVBL1, S100A11, S100A14, S100A7, S100A8, S100A9, S1PR4, SAFB, SAFB2, SAP18, SAP30, SART1, SART3, SCAF11, SCML2, SEC13, SEC16A, SEC24B, SEC61B, SECISBP2, SECISBP2L, SENP1, SEPTIN2, SEPTIN9, SERBP1, SERPINB12, SETD2, SETX, SF3A1, SF3A2, SF3B1, SF3B2, SF3B3, SF3B4, SF3B6, SFPQ, SFRP5, SGF29, SIPA1L2, SLC25A1, SLC25A11, SLC25A13, SLC25A15, SLC25A3, SLC25A5, SLC25A6, SLK, SLTM, SMARCA4, SMARCA5, SMARCB1, SMARCC1, SMARCC2, SMARCD2, SMARCD3, SMARCE1, SMC1A, SMCHD1, SMG7, SMPD4, SNIP1, SNRNP200, SNRNP40, SNRNP70, SNRPA1, SNRPB2, SNRPD1, SNRPD2, SNRPD3, SNRPF, SNW1, SON, SP3, SPATS2L, SPICE1, SRGAP1, SRP14, SRP19, SRP68, SRP72, SRP9, SRPK1, SRPK2, SRPRA, SRRM1, SRRM2, SRRT, SRSF1, SRSF10, SRSF2, SRSF3, SRSF4, SRSF5, SRSF7, SRSF9, SSRP1, SSX2IP, STAG2, STAU1, STAU2, STRBP, SUGP2, SUPT16H, SUPT20H, SURF4, SYF2, SYNCRIP, SYNE2, TADA1, TADA2A, TADA2B, TADA3, TAF10, TAF15, TAF5L, TAF6L, TARDBP, TASOR, TASOR2, TBC1D10C, TBL1XR1, TBL2, TCEAL1, TCEAL4, TCP1, TDRD3, TEAD1, TECR, TERF2, TFDP1, TFG, TGFB1I1, TGM1, TGS1, THBS2, THBS3, THOC2, THRAP3, TIAM1, TJP1, TM9SF3, TMED2, TMEM209, TMPO, TOP1, TOPORS, TP53BP1, TPR, TRA2A, TRA2B, TRIM21, TRIM23, TRIM27, TRIM28, TRIM33, TRIO, TRIP12, TRMT10C, TRRAP, TSC22D1, TSLIG3A, TUBA1B, TUBA8, TUBB, TUBB3, TUFM, TWNK, TXN, U2AF2, U2SURP, UBAP2L, UBE2I, UBR4, UPF1, UPF2, UPF3B, USO1, USP11, USP39, USP4, USP7, UTP14A, UTP15, UTP3, VAPB, VDAC1, VDAC2, VEZF1, VGF, VIM, VIRMA, WAC, WDCP, WDR33, WDR43, WDR5, WDR81, WDR91, WIZ, XAB2, XPR1, XRCC5, XRCC6, YAF2, YAP1, YBX1, YEATS2, YLPM1, YTHDC1, YTHDF2, YWHAQ, YY1, ZBTB12, ZBTB2, ZBTB21, ZC3H11A, ZC3H13, ZC3H14, ZC3H18, ZC3H4, ZC3HAV1, ZCCHC3, ZFP64, ZFR, ZFYVE16, ZMYM2, ZMYM4, ZNF148, ZNF281, ZNF3, ZNF326, ZNF462, ZNF512, ZNF638, ZNF639, ZNF7, ZNF800, ZNRD2, ZZZ3
Column: Supplemental_DataS6.xlsx-DIA-PG_Genes

Genes (554): ACIN1, ADAR, ADNP, AHCTF1, AIMP1, AKAP17A, AKAP8, ALYREF, AMOTL1, ANO2, ARB2A, ARHGAP36, ARID2, ATXN2, ATXN2L, BBX, BCAS2, BCL9, BCLAF1, BCOR, BRCA1, BRD7, BRIX1, BTBD10, C3, CALU, CAPRIN1, CASC3, CASP14, CATSPERD, CBX3, CBX8, CCAR2, CCDC12, CCDC14, CCDC77, CCNT1, CCP110, CDC5L, CDC73, CDSN, CEP131, CEP170, CEP290, CEP97, CHD1, CHD8, CHTOP, CLTC, COPA, CRIP2, CSNK2B, CSTA, CTCF, CTR9, CUL1, CYP27C1, DARS1, DAXX, DBT, DCAF7, DCP1A, DDX1, DDX17, DDX18, DDX20, DDX21, DDX24, DDX5, DDX50, DDX6, DENND4C, DHX15, DHX30, DHX40, DHX8, DHX9, DIDO1, DKC1, DLAT, DMD, DNAJA1, DNAJA2, DNAJC9, DNMT1, DOCK7, DPM1, DPY30, DSC1, DSG1, DSP, DYNC1H1, DYNLL1, DYNLL2, DYRK1A, DYRK1B, E2F6, ECH1, EDC3, EDC4, EFTUD2, EGFR, EHMT1, EHMT2, EIF3A, EIF3B, EIF3D, EIF3G, EIF3I, EIF4A3, ELOB, ELOC, EPRS1, ERBIN, ERLIN1, ERLIN2, EWSR1, FAM120A, FAM120C, FAU, FBL, FBXO38, FHOD3, FMNL3, FMR1, FRYL, FTSJ3, FUBP3, FUNDC1, FUS, FXR1, G3BP2, GAPDH, GAR1, GATA2, GEMIN2, GEMIN4, GFPT1, GLCCI1, GOLGA2, GPATCH4, GTF2I, GTF3C1, GTF3C3, GTF3C4, GTPBP4, H1-10, H1-2, H1-3, H1-4, H1-5, H4C1, HACD3, HELZ, HNRNPA3, HNRNPC, HNRNPD, HNRNPDL, HNRNPF, HNRNPH1, HNRNPK, HNRNPL, HNRNPM, HNRNPR, HNRNPU, HP1BP3, HSP90AB1, HSPA5, HSPA8, HSPA9, HSPB1, HSPD1, HUWE1, IARS1, IGF2BP3, ILF2, ILF3, IMMT, INA, INTS1, INTS10, INTS12, INTS14, INTS15, INTS7, INTS8, IQGAP1, ISOC2, JUP, KARS1, KCTD20, KHDRBS1, KIDINS220, KIF13B, KIF15, KIF21A, KIF27, KMT2A, KMT2E, KPNA2, KPNB1, KRT6B, L3MBTL2, LARP1, LARP4, LARP4B, LARS1, LAS1L, LDB1, LEO1, LMNA, LMNB1, LRCH2, LRCH3, LRRFIP1, LSM14A, LUC7L, LUC7L2, LUC7L3, LYAR, MACROH2A1, MAGED1, MAGED2, MAGED4, MAP1B, MATR3, MBD3, MBIP, MDC1, MED1, MED12, MED13, MED13L, MED14, MED17, MED19, MED21, MED23, MED24, MED4, MED7, MED8, MED9, MFF, MGA, MIB1, MOV10, MPDZ, MSI1, MSI2, MTDH, MTMR3, MYBBP1A, MYH10, N4BP2, NAT10, NCBP1, NCOA6, NEMP1, NFIA, NFIB, NGDN, NIFK, NIN, NOC3L, NOP2, NOP58, NPM1, NR1D2, NRBP1, NSRP1, NUCLEOLIN, NUFIP2, NUMA1, NUP153, NUP155, NUP188, NUP214, NUP54, NUP62, NUP93, NUP98, OFD1, OSBPL11, OSBPL8, OSBPL9, PABPC1, PABPC4, PAF1, PALS1, PARP1, PARP4, PBRM1, PCGF6, PCM1, PDE3A, PDHX, PEG10, PGAM5, PHACTR4, PHB2, PJA1, PJA2, PKM, PLCL2, PMFBP1, PNN, POLDIP3, POLR2H, PPIG, PPIL4, PPM1G, PRDX1, PRKRA, PRMT1, PRP4K, PRPF19, PRPF40A, PRPF8, PRRC1, PRRC2B, PRRC2C, PTBP1, PUM3, RAB31, RAD21, RAE1, RALY, RAN, RANBP2, RANGAP1, RARS1, RBM22, RBM25, RBM27, RBM28, RBM39, RBMS3, RBMX, RBMX2, RBMXL1, REL, RFC1, RFC2, RIF1, RNF169, RNPS1, RPL10, RPL10A, RPL11, RPL12, RPL13, RPL14, RPL15, RPL18, RPL18A, RPL19, RPL21, RPL23, RPL23A, RPL24, RPL27, RPL27A, RPL28, RPL29, RPL3, RPL30, RPL31, RPL32, RPL34, RPL35, RPL35A, RPL36, RPL37A, RPL38, RPL4, RPL5, RPL6, RPL7, RPL7A, RPL8, RPL9, RPLP1, RPLP2, RPS11, RPS12, RPS13, RPS14, RPS15, RPS15A, RPS16, RPS17, RPS18, RPS19, RPS2, RPS20, RPS23, RPS24, RPS25, RPS28, RPS3, RPS3A, RPS4X, RPS6, RPS7, RPS8, RPS9, RRBP1, RRP12, RRP1B, RSL1D1, RTCB, RTL1, RUVBL1, S100A8, S100A9, SAP18, SART3, SAXO5, SCAF11, SCML2, SEC13, SEC16A, SEC61B, SECISBP2, SERPINB12, SF3A1, SF3B1, SF3B2, SFPQ, SGF29, SKP1, SLC25A13, SLC25A3, SLC25A5, SLC25A6, SMARCA5, SMARCB1, SMARCC1, SMARCC2, SMARCD2, SMARCD3, SMARCE1, SMC4, SMCHD1, SMG7, SNRNP200, SNRNP70, SNRPA1, SNRPB2, SNRPD1, SNRPD2, SNRPF, SNW1, SON, SPATS2L, SPECC1, SPICE1, SRP14, SRP68, SRP72, SRPK2, SRRM1, SRRM2, SRSF1, SRSF10, SRSF2, SRSF3, SRSF4, SRSF5, SRSF6, SRSF7, SSRP1, SSX2IP, STAG2, STAU1, STAU2, STPG2, STRAP, STX8, SUGP2, SYF2, SYNCRIP, TADA2B, TADA3, TAF15, TAF5L, TCEAL4, TECR, TFG, TGFB1I1, THBS2, THBS3, THRAP3, TJP1, TJP2, TMPO, TOP1, TOPORS, TOX3, TP53BP1, TPR, TRA2A, TRA2B, TRIM27, TRIM28, TSC22D1, TUBB, TUBB8, TXN, U2AF2, U2SURP, UBA6, UBAP2L, UPF1, USP11, USP39, USP7, UTP14A, UTP3, VAPB, VDAC1, VDAC2, VIM, VIRMA, WAC, WDR5, WDR91, XPR1, YAF2, YAP1, YBX1, YEATS2, YWHAQ, YY1, ZBTB12, ZC3H11A, ZC3H13, ZC3H14, ZC3H4, ZC3HAV1, ZCCHC3, ZFR, ZFYVE16, ZMYM2, ZMYM4, ZNF148, ZNF3, ZNF462, ZNF512, ZNF638, ZNF687, ZNF800, ZZZ3
Column: Supplemental_DataS6.xlsx-DDA-Gene_names

Paper: PMC11875088
